Source: Rummagene, which extracts columns of genes from supplementary tables. Genes are given as human symbols even where the study used another organism, and not in the table's order.

Genes (11): ATG10, ATG101, ATG12, ATG13, ATG16L1, ATG2A, ATG3, ATG5, ATG7, PIK3C3, PIK3R4
Column: 13578_2021_Article_736.nxml--Components
Caption: lysosomes. The ATG proteins can be clustered into four complexes as listed in Table **1**  The functions of each component in the autophagy complex involved in the autophagy machineryMammalsAtg1ATG13RB1CC1/FIP200ATG101Atg6VPS34VPS15ATG14L(Barkor)WIPI1/2ATG2AAtg8ATG12ATG4A-DATG7ATG3ATG10ATG5ATG16L1

Paper: PMC8725349
